Paper: PMC3522603
Gene lists read by software from the paper's tables and supplementary files (Rummagene). Names were converted to human gene symbols, whatever the organism studied; row order is not kept.

Column: pone.0051942.s001.xlsx-Gold_Standard_Picks-Target_Gene; pone.0051942.s001.xlsx-Gold_Standard_Picks-Hugo; pone.0051942.s001.xlsx-Control_Experimental_Results-Unnamed_0
Caption: Experimental Data. Excel spreadsheet containing sheets for the selected siRNAs, the synthesized sequences, and the experimental results plotted in Figure 3 .(XLSX)  Click here for additional data file
Genes (16): PCF11, RPL36, EIF2S3, PLXDC1, POLR2A, ZFP36L2, POLR2J3, LHX1, POLR2I, ZGRF1, PLPP2, B3GNT7, SON, POLR2D, POLR2B, RPS27A
